Paper: PMC5911615
Gene lists read by software from the paper's tables and supplementary files (Rummagene). Names were converted to human gene symbols, whatever the organism studied; row order is not kept.

Column: CAM4-7-1264-s001.docx-0-Symbol
Caption: relevance scoring with CRC were searched through the Gene Cards Web site (see Table **S1**)  Table S1. NER genes associated with CRC and relevance scoring. Table S2. BER genes associated with CRC and relevance scoring. Table S3. MMR genes associated with CRC and relevance scoring Table S4. The prediction result of PolymiRTs. Figure S1. The prediction result of Targetscan  Click here for additional data file
Genes (25): PARP1, ERCC5, XPC, XRCC1, EGFR, NR1H2, PCNA, RAD23B, ATR, POLB, EXO1, ERCC4, ERCC6, ERCC2, ATM, ERCC1, XPA, ERCC3, NAT2, APEX1, POLD1, OGG1, POLE, EP300, CREBBP

Column: CAM4-7-1264-s001.docx-1-Symbol
Genes (25): XRCC3, HMGB1, FEN1, OGG1, MKI67, CEACAM3, MUC1, KRT19, CEACAM5, TNFRSF8, XPC, UNG, KRT7, XRCC1, APEX1, PGR, BCL2, ESR1, PCNA, CD34, CALB2, PARP1, LIG3, THBD, PON1

Column: CAM4-7-1264-s001.docx-2-Symbol
Genes (25): MSH6, MSH3, PCNA, MUTYH, MLH1, PMS1, CDKN1A, MSH2, BRCA1, IL2, MGMT, APC, TP53, CTNNB1, BRCA2, BRAF, FASLG, MLH3, IFNG, PTEN, PMS2, IL6, KRAS, CDH1, CDKN2A
